Source: Rummagene, which extracts columns of genes from supplementary tables. Genes are given as human symbols even where the study used another organism, and not in the table's order.

Genes (324): EPN3 SERTAD2 MIMS1 SPRY4 EGLN1 CLK3 EGR3 IGFBP1 JUN B3GNT5 PPTC7 CXCL8 FOSL2 TFRC GJB3 DDX5 CCDC190 RGS16 TNS4 PTHLH RFX8 ELL2 HIC1 MIDN GEM ITGB8 KRTAP2-3 CLCF1 NOMO3 ATF3 CCDC71L POFUT4 SPHK1 DIPK2A SLC2A1 JMJD6 TRIL KDM3A MAK BARX2 YRDC RND3 EGR2 TPPP3 AEN NAB1 FAM53B SERPINE1 EREG FAM107B NR4A3 SLC2A3 RNF223 ZFP36L1 FGD3 ADAMTS1 WSB1 CCN1 CDCP1 CXCL2 PWWP3B RRAD BCL2L11 MICAL2 PHLDA2 OVOL1 IVNS1ABP BAZ1A JUND STK17A SSH1 MFSD2A SERPINB5 TM4SF1 KLF6 PHLDA1 SERTAD1 APLN CSF2 DUSP1 TP53BP2 NBPF1 FOXD1 TSC22D1 TNFRSF10B EGR4 SYDE1 RFX2 MCL1 EGR1 DUSP4 TRIB1 LDLR MXD1 HIVEP2 MAPK6 OXTR CHSY1 TMEM158 RGS4 DUSP6 DBP MAFG KIF20A BMP2 MAFF ARL10 LIF TICAM1 WEE1 BCAR1 ARL14 TPPP KLF10 MYADM KDM6B TPBG AKAP12 SGMS2 TIPARP PFKFB3 SPSB1 LY6K FOS F3 CCDC85B SINHCAF PPP1R15B PPARG C11orf24 RLF NAMPT EFNB2 VPS37A CHAC1 NEDD9 AREG AKIRIN1 PIM3 CREG2 NCOA7 SMOX FOXC2 PACC1 ZNF488 CHST11 EMP1 NAGS FOXA1 KRT16 ERRFI1 PLOD2 JUNB C3orf52 RNF145 PIM1 PRKAG2 MYLIP SOWAHC CLDN4 PPP1R15A HILPDA MAPKBP1 IER3 BCL10 PIK3IP1 UGCG CKAP2 NOG FOSL1 CD69 RRAGA MAT2A CLIP1 HBEGF SEMA7A SAMD4A ZBTB21 MYC KCTD11 GDF15 TNFRSF10A WDR45B SLC9A2 DDX3Y CYP24A1 RHOB VEGFA DUSP14 PPP1R3B RIPK2 PLK3 NXT1 FHL2 TNFAIP3 FERMT2 BATF3 MALL HRH1 FOSB IL1RAP PPP1R3G ASPHD2 ANKRD37 SIK1 LRATD2 SRF BMF SERPINB2 NFATC2 TLCD3A SOX9 KLF16 GLUL MAP2K3 DUSP10 ADM PRR7 DDIT4 BMAL1 MAP3K9 B3GNT7 UBASH3B DDX21 NOCT STC2 IGFBP3 SLC25A25 BNC1 ADAM19 GPRC5A TRAF4 ANGPTL4 SNAPC1 UGDH ZFP36 NAB2 CD274 AMIGO2 IL11 LOC128125822 RELT DUSP5 SERTAD3 PDLIM2 IL6R ABL2 ETS1 LAMA3 MMD S1PR5 TENT5A FZD2 COQ10B VLDLR EZR BRD8 TGFB2 EPHA2 ODC1 PAG1 TSC22D2 SLCO4A1 RGCC TIPE1 CCN2 DKK1 RARA EDN1 CSRNP1 BCAR3 SLC43A2 MXD3 PPP2R5B KLF2 LONRF1 CD38 MID1 MAFK PRSS22 PTGS2 PTGER4 MEX3C PIP5K1A TNFRSF12A PDGFB CREB5 ARID3B INHBA IER2 TRAF1 ARRDC3 TGM2 ADORA2B IRS1 ZNF114 SOCS3 DEPP1 PER2 ETS2 THBD MOB3A SLC25A33 TNFRSF19 BHLHE40 PXMP4 RASD1 NR4A1 HAS3 KLF4 MATCAP2 SLC20A1 DUSP8 SPRED1 CDKN1A BIK B4GALT4 PTPRB CAPZA2 CEBPG SGK1 NFIL3 HK2 BAMBI
Column: mbio.03144-21-sd001.xlsx-A_HO-1-N-1_C_vs_C_a-gene_id

Genes (323): MAK MAFK SPRY4 MXD1 SOX9 PIP5K1A AEN AREG CHSY1 KLF4 TNFRSF10A MAT2A PIM1 SPSB1 HIC1 RND3 TGFB2 SERPINB5 VLDLR NFATC2 FHL2 TRAF4 F3 ARL14 EFNB2 NAB1 TNFRSF10B JUNB ZBTB21 EPHA2 DUSP4 AMIGO2 FOSB NAB2 PPARG CDCP1 SMOX BHLHE40 NBPF1 KDM3A TPPP3 IGFBP3 LIF WEE1 B3GNT5 HK2 PRR7 MEX3C TMEM158 INHBA TSC22D1 TNS4 MXD3 TNFRSF19 SLC43A2 VEGFA EGR4 MIDN SIK1 ERRFI1 TRAF1 CSF2 IGFBP1 MAP3K9 PTGER4 RNF223 SERTAD3 NAGS HBEGF EGLN1 CLIP1 VPS37A DUSP1 TFRC CHST11 MFSD2A KDM6B PLK3 HRH1 CHAC1 PDGFB HAS3 AKIRIN1 SYDE1 RGS4 PIK3IP1 BAMBI SPHK1 OXTR IRS1 SERTAD1 PTPRB SLCO4A1 SRF ADORA2B DUSP5 EDN1 CDKN1A MID1 RARA FZD2 SOCS3 LRATD2 JMJD6 ETS2 TRIB1 PPP2R5B SLC2A1 CREG2 NXT1 PPP1R3G RRAD CLCF1 TGM2 TLCD3A MAPK6 ZFP36 CLDN4 JUN CEBPG SINHCAF ZNF488 STC2 EGR2 FERMT2 ITGB8 DUSP8 PFKFB3 BCL10 MAFF BCAR3 STK17A SLC20A1 ADM SGK1 SGMS2 TENT5A TIPE1 NOMO3 TIPARP SAMD4A MOB3A DDX5 ARID3B OVOL1 KIF20A BCAR1 WDR45B BARX2 DDIT4 CXCL2 ADAM19 RNF145 NR4A1 IL1RAP PWWP3B S1PR5 RGCC RIPK2 RFX8 DUSP6 FGD3 NFIL3 EGR1 TM4SF1 DDX3Y FAM53B TP53BP2 CD69 JUND SLC9A2 HILPDA MATCAP2 PTGS2 CD38 BNC1 DKK1 IL11 RFX2 PER2 ARL10 POFUT4 DEPP1 KRTAP2-3 SSH1 PLOD2 CCDC85B UBASH3B MYC IL6R PDLIM2 CKAP2 CCN1 ATF3 CCDC71L MALL CSRNP1 ARRDC3 PPP1R15B FAM107B PXMP4 NEDD9 ADAMTS1 SERTAD2 NOG ANKRD37 PIM3 WSB1 EPN3 PPP1R15A CYP24A1 ZNF114 GPRC5A ELL2 KLF6 PPP1R3B PRKAG2 FOS PACC1 BMP2 EZR ODC1 SEMA7A NOCT FOSL1 BCL2L11 PPTC7 TRIL SLC2A3 TPPP ETS1 SLC25A33 PAG1 MAP2K3 BIK SLC25A25 BMF MICAL2 RLF RGS16 CCDC190 SERPINB2 CREB5 FOXA1 TICAM1 IER3 NCOA7 THBD BMAL1 CCN2 DDX21 GDF15 UGDH ABL2 COQ10B EREG TSC22D2 KCTD11 HIVEP2 SPRED1 CLK3 KLF10 AKAP12 C11orf24 ASPHD2 LONRF1 MAPKBP1 RRAGA DIPK2A KLF16 IER2 B4GALT4 SNAPC1 ZFP36L1 KRT16 BAZ1A EGR3 PHLDA2 FOSL2 RELT PTHLH IVNS1ABP GLUL FOXD1 PRSS22 C3orf52 DUSP10 CD274 NAMPT EMP1 DUSP14 MAFG TNFAIP3 LY6K CXCL8 ANGPTL4 RHOB CAPZA2 PHLDA1 NR4A3 MIMS1 SOWAHC KLF2 DBP SERPINE1 BRD8 YRDC MMD BATF3 GEM MCL1 TPBG LDLR GJB3 RASD1 TNFRSF12A FOXC2 MYLIP APLN LAMA3 B3GNT7 UGCG MYADM
Column: mbio.03144-21-sd001.xlsx-A_HO-1-N-1_C_vs_C_a-gene_name

Genes (10): F3 KLF6 RNF213 EPPK1 ATF3 ITGB8 MYADM MACC1 SAMD9L SAMD9
Column: mbio.03144-21-sd001.xlsx-B_HO-1-N-1_C_vs_C_p-gene_id; mbio.03144-21-sd001.xlsx-B_HO-1-N-1_C_vs_C_p-gene_name

Genes (49): CXCL11 ZC3H12A PDE8A TSC22D3 OLR1 BAHCC1 CCDC9B BMP2 CXCL6 IKBKE ICAM1 RNF144B CXCL8 SAMD4A HBEGF PTX3 SLC2A6 DNAH5 KYNU TNFAIP2 LIF SGK1 ZC3H12C ITGAV EREG COL27A1 EDN1 ITGAM ABTB2 NCOA7 NFKBIA CD69 NTRK2 B4GALT1 ETS1 NFKBIZ MAFF SLC39A14 TNFAIP3 BIRC3 RELB MICAL2 HDAC9 FILIP1L SLFN5 IL6 TGM2 LOC102723996 IL32
Column: mbio.03144-21-sd001.xlsx-E_HO-1-N-1_C_vs_Zym-gene_id

Genes (49): ABTB2 TSC22D3 SOD2 PDE8A EREG TGM2 NFKBIZ ZC3H12A ZC3H12C NCOA7 CCDC9B HDAC9 NTRK2 MICAL2 BAHCC1 CXCL6 SGK1 KYNU CD69 NFKBIA BIRC3 SLFN5 TNFAIP2 ICAM1 IL32 IKBKE BMP2 DNAH5 HBEGF PTX3 FILIP1L CXCL8 LIF EDN1 RNF144B OLR1 SAMD4A COL27A1 ETS1 CXCL11 SLC39A14 SLC2A6 B4GALT1 ITGAM IL6 MAFF TNFAIP3 ITGAV RELB
Column: mbio.03144-21-sd001.xlsx-E_HO-1-N-1_C_vs_Zym-gene_name

Genes (102): PARD3 STOX2 INHBA PRG2 FHL2 MMP3 ATF3 ZFAND4 TRIM9 LY6K DVL1 SPP1 MSR1 ZNF302 FAT1 INSR LRP12 KLRC2 SEMA3C MET TJP1 SFRP4 MMP12 UBA3 HBEGF TIMP1 EGFR ECM1 TWIST1 HOXC9 EIF5A2 ZEB1 CDH11 BRD4 IL1RN SERPINB4 SLC2A1 MMP10 MMP1 NIPAL1 TCEA2 MFAP5 NINJ1 FOXC2 CACNA2D3 CD274 MMP9 BCL2 SERPINB7 CDA FCGR3B MMP2 PLAUR MMP13 MVD FOXC1 PLA2G4A MIA ZG16B LIF LEMD1 VIM CCND1 JUN PROX1 SERPINE1 ITGB6 CRABP2 CTSB GFPT2 SNAI2 VEGFC ME1 SEMA7A CDH1 PMEPA1 CDH2 ELAVL4 MT-CO2 MMP11 COL16A1 MMP21 MSH4 CXCL9 CXCL8 FOS VEGFD LAMP3 IL6 MMP7 C1QB VCAN ZEB2 PHLDA1 DES TPM2 POM121 VEGFA MIA2 ACTA2 OCLN N4BP2L1
Column: mbio.03144-21-sd001.xlsx-L_OSCC_marger_genes-Unnamed_1

Paper: PMC8725587
